Paper: PMC8703044
Gene lists read by software from the paper's tables and supplementary files (Rummagene). Names were converted to human gene symbols, whatever the organism studied; row order is not kept.

Column: fphys-12-787180.nxml--Unnamed_0
Caption: the impedance in the current pathway, and paving the way for efficient defibrillation. In **Table 5**  Defibrillation efficacy analysis on upper torso concentrated sections, M1 = myo > 30V/cm, M2 = myo > 45V/cm, M3 = myo > 60V/cm, (loc-location, O-original, E-Energy, J-Joule, the units of D1, D2, andD3 are meter (m) and A1 is m2)p1p2p3p4p5a1a2a3a4a5
Genes (4): TCIRG1, ATP6V0A1, EXOSC9, EXOSC10
